Source: Rummagene, which extracts columns of genes from supplementary tables. Genes are given as human symbols even where the study used another organism, and not in the table's order.

Genes (5): FGFR3, HRAS, DMRT1, PDPN, SALL4
Column: v1.xml-Table_2-Marker

Paper: PMC13566729
